Source: Rummagene, which extracts columns of genes from supplementary tables. Genes are given as human symbols even where the study used another organism, and not in the table's order.

Genes (10): ACTA2, BAD, BAX, BCL2, BID, COL1A1, COL3A1, CYCS, FN1, GAPDH
Column: ijms-26-05876.nxml-Table_2-Gene

Paper: PMC12193270
